Paper: PMC3551925
Source: Rummagene, which extracts columns of genes from supplementary tables. Genes are given as human symbols even where the study used another organism, and not in the table's order.

Column: pone.0054752.s005.docx-0-A2M
Caption: includes such invasion/migration associated genes as ADAM10 [25], HAS2 [21], IL6ST [26], VCAM1 [27] (**Table S2**)  Genes (229) whose expression was commonly affected after direct co-culture of NSC11 and GBAM1 GSCs with astrocytes (Fig. 4A).(DOCX)  Click here for additional data file
Genes (214): ACTG2, ACTN1, ACTN2, ADAM10, ADAM9, ADM, ADORA2B, AGT, AHNAK2, AHR, ALB, ALK, AMIGO2, ANKRD26, ANXA1, ANXA2, ARID5A, ARL4C, ATF3, AXL, BACE2, BICRA, BLVRB, CALB1, CALD1, CAV1, CAV2, CCL2, CCN2, CD44, CDKN2A, CLIC2, COL13A1, COL18A1, COL1A2, COL3A1, COL6A1, CSF1, CXCL12, DACH1, DCBLD2, DCLK2, DENND4A, DIRAS3, DKK1, DLG1, DLK1, DNASE1L1, DYM, ECM1, EEA1, EGR2, EMP1, F2RL1, FABP5, FBN2, FLNC, FN1, FOS, GABBR2, GADD45A, GADD45B, GAP43, GDAP2, GLIPR1, GOLGA8B, GPNMB, H4C5, HAS2, HBEGF, HERC4, HLA-B, HLA-C, HLA-E, HS3ST3A1, HSPA2, HTATIP2, ICAM1, IER3, IFI16, IFITM1, IFITM3, IGFBP5, IGFBP7, IL13RA1, IL6ST, IRF7, ISG20, ITGB5, ITPR3, KCNF1, KCNMA1, KNG1, LAMB1, LDLRAP1, LIPG, LMNA, LOXL1, LOXL2, LTBP2, LY96, LZTS1, MALT1, MAN2A1, MAOB, MAP3K6, MAP4K5, MDFIC, MDM2, ME1, MFAP5, MICALL2, MINDY2, MLPH, MVP, MXRA5, MXRA8, MYLK, MYO1B, MYOF, NCDN, NDN, NME5, NNMT, NOX4, NPY, NRCAM, NRP1, NRP2, NT5DC3, NT5E, OGFRL1, P3H3, P4HA2, PDP1, PGGHG, PHF11, PHLDA2, PLAAT3, PLAAT4, PLEKHA1, PLEKHA4, PLEKHA5, PLIN2, PLS3, POLD4, POSTN, PPFIBP1, PPP4R2, PRSS23, PRUNE2, PURG, RAB20, RBP1, RETREG1, RFX3, RGS17, RGS2, RIGI, RPS6KA1, RRP12, RUNX1, S100A10, S100A2, S100A6, SCG2, SCG5, SEC24A, SEMA3C, SERPINA3, SERPINE1, SERPING1, SGK1, SH3BP5, SKIL, SLC25A24, SLC35D2, SLCO1C1, SLCO2B1, SNAPC4, SNX10, SOCS3, SRPX2, STON1, SULT1A2, SVIL, SYNC, TAF13, TAGLN, TENM4, TES, TGFB2, TGFBI, THBS1, TIMP3, TMEM158, TMEM63A, TNFRSF25, TPBG, TPK1, TPM2, TRIP11, TSPYL5, TTLL7, USP36, VCAM1, VWA5A, WASHC4, WNT5A, WWTR1, XIAP, ZMYM5, ZNF250, ZNF365

Column: pone.0054752.s006.docx-0-ACTN2
Caption: as a result of exposure of GSCs to both co-culture conditions. However, 169 genes (**Table S3**)  Genes (169) whose expression was commonly affected only after the direct co-culture of NSC11 and GBAM1 GSCs with astrocytes. Highlighted genes are present in the network shown in Fig. 5C.(DOCX)  Click here for additional data file
Genes (102): ADAM10, ADAM9, ADORA2B, AHNAK2, AHR, ALB, ALK, AMIGO2, ANKRD26, ARID5A, AXL, BLVRB, CALB1, CALD1, CAV1, CAV2, CCN2, CDKN2A, CLIC2, COL13A1, COL18A1, COL1A2, COL3A1, COL6A1, CXCL12, DACH1, DCBLD2, DCLK2, DENND4A, DIRAS3, DKK1, DLG1, DYM, EEA1, EGR2, F2RL1, FABP5, FBN2, FLNC, FN1, FOS, GABBR2, GADD45A, GLIPR1, GOLGA8B, GPNMB, H4C5, HERC4, HLA-B, HLA-E, HSPA2, ICAM1, IER3, IFITM1, IFITM3, IGFBP7, IL6ST, ISG20, ITGB5, ITPR3, KCNMA1, KNG1, LAMB1, LDLRAP1, LIPG, LOXL2, MAN2A1, MAP4K5, ME1, MINDY2, MVP, MYLK, MYOF, NME5, NRP1, NT5E, P3H3, P4HA2, PDP1, PGGHG, PLAAT3, PLAAT4, PLEKHA1, PLIN2, POLD4, PRUNE2, RETREG1, RGS17, RIGI, RRP12, RUNX1, SCG5, SLC35D2, SNAPC4, STON1, TAGLN, TGFBI, TNFRSF25, TRIP11, WNT5A, XIAP, ZMYM5
